Paper: PMC9886283 (part 46 of 238)
Gene lists read by software from the paper's tables and supplementary files (Rummagene). Names were converted to human gene symbols, whatever the organism studied; row order is not kept.

Column: Table1.XLSX-target_module_up_symbol-Unnamed_221
Caption: Click here for additional data file
Genes (2418): AAR2 AARS1 AATF ABCC2 ABCC8 ABCD3 ABCE1 ABCF2 ABCF3 ABCG1 ABHD4 ABHD6 ACAA1 ACADM ACADSB ACAN ACAT1 ACIN1 ACKR1 ACKR3 ACLY ACOT13 ACOT9 ACTN3 ACVR1B ACVRL1 ADA2 ADAM11 ADAM22 ADAM30 ADAMTS3 ADAMTSL2 ADAP1 ADAT1 ADCY7 ADCY8 ADGRB1 ADGRB2 ADGRE5 ADGRL2 ADGRL4 ADH1B ADIPOQ ADO ADORA1 ADORA3 ADRA2C ADRB2 ADSS2 ADTRP AEN AFF1 AFF4 AFG2B AFG3L2 AGAP1 AGAP2 AGBL5 AGER AGFG2 AGK AGL AGPAT4 AGR2 AIDA AIMP1 AIMP2 AK2 AK5 AKAP13 AKAP7 AKIRIN1 AKR1B1 AKR1C1 AKR1C3 AKR7A2 AKT1 ALDH1L1 ALDH3B1 ALDOC ALG6 ALOXE3 ALPK1 AMD1 AMDHD2 AMPD3 AMT ANAPC5 ANGEL1 ANGPTL2 ANKMY1 ANKRD10 ANKRD17 ANO1 ANO10 ANO2 ANO3 ANP32B ANP32E ANXA1 ANXA3 ANXA4 ANXA7 AP2M1 AP3B2 AP3D1 AP3S1 APBB2 APBB3 APLP1 APLP2 APMAP APOBEC2 APOBR APOL3 APRT AQR ARAP1 ARC ARCN1 ARF6 ARFIP2 ARGLU1 ARHGAP33 ARHGAP35 ARHGDIG ARHGEF2 ARHGEF4 ARID5B ARL4A ARL4C ARL6IP4 ARL6IP5 ARMC1 ARMCX1 ARMCX4 ARNT ARPC1B ARPC5 ARPC5L ARRB2 ARSA ASAH1 ASB13 ASB6 ASB7 ASCC3 ASF1B ASGR1 ASL ASNS ASTE1 ASTN1 ATAD2 ATAD2B ATF1 ATF4 ATG4A ATG4B ATMIN ATP11A ATP1B1 ATP2A2 ATP2C1 ATP5F1C ATP5MC1 ATP5MC2 ATP5ME ATP5PD ATP6V0E2 ATP6V1C1 ATP6V1F ATP9A ATPAF2 ATXN1 AUH AUP1 AURKAIP1 AURKB AUTS2 AVEN AVPI1 AVPR1A AXL AZIN1 B2M B3GAT1 B3GNT2 B3GNT3 B4GALT3 B4GAT1 BABAM1 BACE1 BACE2 BAG3 BAIAP3 BANF1 BAX BAZ1A BAZ2A BBS10 BBS4 BBX BCAM BCAP31 BCKDK BCL7B BCL9 BCLAF1 BEGAIN BEX4 BHLHE40 BHMT2 BIN1 BIN2 BIRC5 BLK BLMH BLTP2 BMAL2 BMP1 BNIP3 BNIP3L BORCS6 BPNT2 BRAP BRCA1 BRCC3 BRD1 BRD3OS BRF1 BRPF1 BRSK2 BRWD1 BSN BTBD2 BTBD8 BTD BTG2 BTG3 BUB1 BUB3 BUD23 BZW1 BZW2 C11orf58 C12orf43 C1GALT1C1 C1orf159 C1orf35 C1orf54 C2CD2 C2CD3 C2orf68 C2orf72 C3orf18 C5 C6orf47 C6orf62 C9orf78 CA4 CA8 CAB39L CACNA1C CACNA1G CACNA2D1 CACNB4 CACNG2 CADM1 CADM3 CALB1 CALCOCO1 CALCOCO2 CALM3 CALU CAMK1G CAMK2A CAMKV CAMLG CAMSAP1 CAP1 CAPN11 CAPN15 CAPN2 CAPN6 CARD9 CARS1 CARS2 CASC3 CASP2 CASP5 CASP7 CASP9 CASQ1 CASS4 CASZ1 CAVIN2 CBFA2T3 CBFB CBLL1 CBR3 CBR4 CBX7 CCDC102B CCDC121 CCDC170 CCDC92 CCDC93 CCIN CCL11 CCL2 CCL5 CCNA1 CCNA2 CCNB2 CCND1 CCND3 CCNE1 CCNF CCNH CCNJL CCR2 CCRL2 CCT3 CCT6B CCT7 CD1A CD209 CD3D CD40 CD53 CD55 CD58 CD83 CDADC1 CDC14A CDC16 CDC25A CDC25B CDC25C CDC42BPA CDC5L CDCA4 CDH11 CDH2 CDH8 CDH9 CDK13 CDK18 CDK19 CDK2 CDK2AP1 CDK2AP2 CDK3 CDK4 CDK6 CDKN1A CDKN3 CDON CDT1 CEBPD CELSR2 CEMIP2 CENPE CENPM CEP55 CEP57 CEP70 CEP76 CEP85 CERK CES1 CFAP20 CFAP410 CFAP74 CFLAR CGRRF1 CHCHD7 CHD9 CHEK1 CHEK2 CHIC2 CHKB CHMP2A CHMP6 CHP1 CHP2 CHPT1 CHRNA10 CHRNB1 CHST11 CHST2 CHUK CIAO3 CIDEA CIRBP CIRSR CITED2 CKAP2 CKAP5 CLCA4 CLDN8 CLEC10A CLIC2 CLIC3 CLIP3 CLN5 CLPX CLSTN2 CLSTN3 CMA1 CMC2 CMPK1 CNDP2 CNGA1 CNIH1 CNNM2 CNOT3 CNOT8 CNR2 COA1 COASY COBL COBLL1 COL15A1 COL21A1 COL4A5 COL6A2 COL8A2 COLEC12 COMMD4 COPG1 COPS3 COQ2 COQ8A CORO1B CORO2A COX17 COX5A COX6B1 COX7A1 COXFA4L2 CPA4 CPED1 CPQ CPSF4 CPSF6 CRB1 CRBN CREB3L1 CREB3L2 CREBZF CREG1 CRIP1 CRIPT CRTC1 CRTC3 CSE1L CSF2 CSF3 CSNK1G1 CSNK1G2 CSPP1 CSRNP3 CST3 CST7 CSTF2T CTDSP1 CTNNAL1 CTPS1 CTR9 CTSO CTSS CTSV CUL2 CUL4A CUTA CUTC CUX1 CXCL3 CXCL5 CXCR4 CYB5R4 CYBRD1 CYP1B1 CYP2D6 CYP2R1 CYP46A1 CYP7A1 CYP7B1 CYRIA CYTH1 CYTH2 DAAM1 DAP DAP3 DARS2 DAXX DBF4B DCHS1 DCLK2 DCLRE1C DCP1A DCTD DCUN1D4 DCXR DDIT4 DDOST DDR1 DDX11 DDX19A DDX24 DDX25 DDX31 DDX42 DDX46 DDX49 DDX5 DDX50 DDX52 DECR1 DEDD DEK DELE1 DENND1A DENND2D DENND4C DENR DEPDC5 DET1 DFFB DGAT1 DGCR2 DGKA DGKI DGKZ DHCR24 DHCR7 DHX16 DHX32 DIMT1 DIP2C DIPK2B DLC1 DLD DLG5 DLK2 DLX5 DMAC2L DMD DMTF1 DNAI4 DNAJB2 DNAJB9 DNAJC11 DNAJC13 DNAJC17 DNAJC2 DNAJC22 DNAJC3 DNAJC4 DNAJC7 DNAJC8 DNAL4 DNM1 DNMT3A DNPH1 DNTTIP2 DOCK10 DPM1 DPP6 DPP8 DR1 DRICH1 DSCAM DSG2 DTX4 DTYMK DUSP22 DUSP26 DUSP3 DUSP4 DUT DVL2 DYNC1I1 DYNC1I2 DYNC1LI1 DYNC2H1 DYNLRB1 DYRK2 DYRK3 E2F2 E2F3 EAF2 EAPP EBLN2 EBNA1BP2 EBP ECD ECT2 EDC4 EDEM1 EDEM2 EDEM3 EDN1 EDNRA EDNRB EEF1AKMT3 EEF1E1 EFL1 EFNA1 EFNB3 EFR3B EGF EGR1 EGR4 EHBP1 EHD4 EIF1 EIF2AK2 EIF2AK3 EIF2S2 EIF2S3 EIF3E EIF3G EIF4A2 EIF4A3 EIF4B EIF4EBP2 EIF4G1 ELAVL2 ELF1 ELF3 ELK1 ELK3 ELMO2 ELMO3 ELP5 EMC2 EMC7 EMC8 EML2 EML3 ENDOG ENDOU ENO1 ENOSF1 ENTPD4 ENTPD7 EPAS1 EPB41L4A EPB41L5 EPHA2 EPHA4 EPHB4 EPM2A ERAP1 ERAP2 ERBB4 ERC2 ERCC5 ERCC6L ERCC8 ERG28 ERICH1 ERN1 ESR2 ETS2 ETV3 ETV5 EVI2A EVL EXD2 EXOSC7 EXOSC8 EXOSC9 EXPH5 EZH1 EZH2 F12 F13A1 F3 FADD FADS3 FAM216A FAM53B FAN1 FAS FASTKD5 FAT1 FBRS FBXL15 FBXL6 FBXL7 FBXO11 FBXO2 FBXO21 FBXO28 FBXO40 FBXW11 FCER1G FCGR2A FDX1 FFAR3 FGF1 FGF12 FGFR2 FH FHIP2B FHIT FHOD3 FIG4 FILIP1L FIS1 FJX1 FKBP14 FKBP3 FKRP FLNC FLOT2 FLRT2 FLT1 FLT3LG FLT4 FMR1 FN3KRP FNBP1L FNDC3A FOLR3 FOS FOSL1 FOXA2 FOXE1 FOXJ1 FOXJ3 FOXN3 FOXO3 FOXO4 FRG1 FRMD4B FRMPD1 FRMPD4 FRS2 FRY FRYL FRZB FSD1 FUCA1 FUT3 FUT6 FUT8 FZD9 G3BP1 GAB1 GABARAPL2 GABPB1 GABRA1 GABRA4 GABRD GABRG3 GAD1 GAD2 GADD45A GAGE1 GAL GALK1 GALNT1 GALNT11 GALNT6 GAN GANAB GAR1 GARRE1 GATB GBE1 GBP1 GBX2 GCC2 GCLM GCNT3 GDAP1 GDPD3 GDPD5 GET3 GFER GFOD1 GFUS GGCT GGNBP2 GHITM GHR GID8 GIMAP6 GINS2 GIPC1 GJB3 GJC1 GLI2 GLRX2 GLT8D1 GLT8D2 GLUD1 GM2A GMFB GMPPA GMPR2 GMPS GNA15 GNAI1 GNAL GNG13 GNL3 GNPDA1 GOLGA3 GOLGA5 GOLGB1 GOLT1B GOT2 GPALPP1 GPATCH1 GPATCH2 GPATCH2L GPATCH8 GPNMB GPR132 GPR176 GPR22 GPRASP3 GPRC5A GREM1 GRHL2 GRIK4 GRIN1 GRK3 GRK5 GRM5 GSE1 GSS GSTP1 GTF2E1 GTF2F2 GTF2H5 GTSE1 H1-2 H1-3 H2AZ2 H2BC11 H2BC12 H6PD HABP4 HACD2 HACD3 HAUS4 HAX1 HBB HBP1 HDAC1 HDAC11 HDAC5 HDDC2 HECA HECTD3 HELZ HEMK2 HERC3 HERC6 HERPUD1 HES1 HHAT HHEX HIBCH HIC2 HIF1AN HIF3A HINFP HINT1 HIPK2 HIVEP1 HK1 HLA-DRA HLA-DRB1 HLA-F HLX HMGCS1 HMGN1 HMGN5 HMMR HMOX1 HMOX2 HNRNPA1 HNRNPA3 HNRNPDL HNRNPF HNRNPM HNRNPR HNRNPUL1 HOMER2 HOXA10 HOXA6 HOXC11 HOXC13 HOXC5 HOXC6 HOXD11 HOXD3 HOXD9 HPCA HPCAL1 HPF1 HPR HPS6 HRH3 HS2ST1 HS6ST1 HSBP1 HSD17B10 HSD17B14 HSD17B6 HSD17B7 HSPA12A HSPA14 HSPA1L HSPA6 HSPB3 HSPB7 HSPE1 HTATIP2 HTR2A HYAL4 ICAM1 ICAM3 ICAM4 ICAM5 ICMT ICOSLG ID2 IDH1 IDO1 IDS IFFO1 IFIH1 IFIT3 IFITM2 IFNAR1 IFT20 IFT22 IFT25 IFT46 IFT88 IGBP1 IGF1 IGF1R IGF2BP2 IGFBP3 IGFBP4 IGSF9B IKBKB IKBKE IL13RA1 IL16 IL1B IL1RAPL1 IL20RA IL4R IL6R ILF2 IMP3 IMPA2 IMPDH2 INHBB INPP1 INPP4B INPP5A INPP5K INSIG2 INSR INTS11 INTS13 INTS7 IPO9 IQSEC1 IQSEC2 IRAK1 IRF9 IRX5 ISG15 ISG20 ISOC1 ITCH ITFG1 ITGA1 ITGB1BP1 ITGB1BP2 ITGB3BP ITGB5 ITGB6 ITIH3 ITPR1 IVL JADE2 JAK1 JMJD6 JPH2 JPT1 JRKL JTB JUN JUNB KALRN KANK2 KANSL2 KARS1 KAT2A KAT6A KATNIP KCNAB1 KCNC1 KCNC4 KCND1 KCND2 KCNH6 KCNIP1 KCNJ3 KCNJ6 KCNK15 KCNK3 KCNV1 KCTD13 KCTD15 KCTD3 KCTD5 KDELR2 KDELR3 KDM5A KDM6B KDSR KEAP1 KHDRBS1 KHDRBS3 KHSRP KIAA0319 KIAA0753 KIDINS220 KIF14 KIF17 KIF18B KIF20A KIF21B KIF2C KIF3C KIF5A KIN KIT KL KLC1 KLF13 KLF8 KLHDC2 KLHDC8A KLHL12 KLHL18 KLHL21 KLHL26 KLHL29 KLHL3 KLK1 KNOP1 KPNA4 KPNA6 KPNB1 KRR1 KRT1 KRT10 KRT37 KRT5 KTN1 KYNU LAD1 LAGE3 LAIR1 LAMP3 LAMTOR2 LAP3 LAPTM5 LARP6 LATS1 LBR LCAT LCMT1 LCMT2 LCN2 LDAH LDHB LDLR LDLRAP1 LEPR LETM1 LETMD1 LIAS LIF LIG1 LIG4 LILRA2 LIMK2 LIN37 LIN7B LIPE LMNB1 LMNB2 LMO2 LONRF3 LOXL1 LPAR1 LPAR2 LPAR3 LPCAT3 LPGAT1 LPL LPP LRFN3 LRIG2 LRP1 LRP10 LRP2 LRP2BP LRPAP1 LRPPRC LRRC20 LRRC59 LRRC61 LRRC8B LRRFIP2 LSM12 LSM3 LSM4 LSS LTB LTBP1 LTF LUZP1 LY6G6C LYPLA1 LZTFL1 M6PR MAEA MAF MAFG MAGED1 MAGI2 MAK16 MAMLD1 MAN1A2 MAN1C1 MAN2A1 MAP3K4 MAP3K7 MAP3K7CL MAP7 MAPK13 MAPK7 MAPK8IP2 MAPKBP1 MARK1 MAST2 MATCAP2 MATK MAU2 MAZ MBD4 MBNL1 MBNL2 MBOAT7 MCC MCM10 MCM5 MCOLN1 MCOLN3 MCTP1 MCTS1 MCUR1 MDN1 ME2 MED1 MED12 MED14 MED15 MED24 MED25 MEF2A MEF2C MELK METAP2 METTL3 MFF MFN2 MFSD6 MICA MICAL1 MICAL3 MICALL1 MIIP MILR1 MINDY1 MKNK1 MLEC MLH3 MLLT11 MLPH MLX MLXIP MMD MMP1 MMP16 MMP17 MMP2 MMP3 MMP9 MMRN2 MMS19 MMUT MNAT1 MOB1A MOB3B MOCS1 MOCS3 MOK MORC4 MORF4L2 MPHOSPH9 MPPED1 MPZ MRFAP1L1 MRGBP MRM3 MRPL11 MRPL12 MRPL17 MRPL19 MRPL23 MRPL3 MRPL42 MRPL49 MRPL58 MRPS11 MRPS22 MRPS27 MRPS33 MRPS35 MRPS7 MRTFB MS4A6A MSH2 MSL1 MSMO1 MTAP MTFR1 MTHFD2 MTM1 MTMR14 MTO1 MTOR MTREX MUS81 MVK MXI1 MYBL1 MYBL2 MYBPH MYH10 MYH14 MYH9 MYL12B MYL5 MYNN MYO7A MYOF MYOM1 MYOZ1 MYOZ3 MYRF MZT2A N4BP1 N4BP3 NAA15 NAA35 NAALADL1 NAB1 NABP1 NADSYN1 NAE1 NALF1 NANS NAP1L1 NAV2 NCAPG2 NCF2 NCF4 NCOR1 NCOR2 NCSTN NDNF NDRG1 NDRG4 NDST1 NDST3 NDUFAF1 NDUFB1 NDUFB2 NDUFB3 NDUFC1 NECAB2 NECAP2 NECTIN3 NEDD4 NEK1 NEK11 NEK2 NELFB NELFE NEO1 NES NETO2 NEU1 NFATC3 NFATC4 NFIB NFIL3 NFKB2 NFKBIA NFKBIB NFKBIE NFS1 NFYA NGFR NGRN NHEJ1 NIF3L1 NIPA2 NIPBL NIT2 NLRP3 NME4 NMI NMRK1 NOC3L NOCT NOP10 NOP53 NOSIP NOTCH1 NOTCH4 NOX4 NPDC1 NPM1 NPR3 NPY NR1H2 NR2E1 NR4A3 NRAS NRDE2 NRN1 NRXN2 NSA2 NSD3 NT5DC3 NTRK2 NUCKS1 NUDT11 NUP188 NUP37 NUP62 NUPR1 NXF1 NXPH4 OARD1 OAS3 OCRL ODC1 ODF2 ODR4 OGFOD2 OGFR OIP5 OLIG2 OLR1 OR12D2 ORAI2 ORAI3 ORC3 ORMDL2 OSBP OSBPL1A OSBPL2 OSER1 OSGEPL1 OSGIN1 OSGIN2 OSTM1 OVOL2 OXSM P3H2 P4HA2 PACS1 PACS2 PACSIN3 PAFAH1B1 PAICS PALLD PAM PANK4 PAQR4 PARM1 PARP11 PARP12 PARP16 PARP2 PARP4 PARP8 PATZ1 PAWR PAX8 PAXBP1 PBXIP1 PCCB PCDH1 PCDH17 PCDH7 PCDH9 PCDHB6 PCDHGA3 PCIF1 PCK2 PCNT PCNX1 PCSK1N PCYOX1 PCYOX1L PCYT1A PDAP1 PDCD5 PDE1B PDE4B PDE6B PDE7B PDGFRB PDHA1 PDIA5 PDK2 PDK4 PDLIM1 PDLIM2 PDLIM7 PDPK1 PDZD7 PEBP1 PECR PEX10 PEX11A PEX19 PEX26 PEX5 PFAS PFKFB1 PFKFB2 PFKL PGAM1 PGAP1 PGAP2 PGBD5 PGD PGLS PGP PGPEP1 PHC1 PHF10 PHF21A PHGDH PHKA1 PHKG1 PHKG2 PHLDA2 PHYH PHYHIP PI3 PI4K2A PI4KA PIDD1 PIGB PIGK PIGN PIGV PIK3CA PIK3R3 PIK3R5 PILRA PINK1 PIP4K2B PISD PITX2 PKN1 PKNOX1 PKP1 PKP3 PLA2G15 PLA2G4C PLA2G5 PLA2G6 PLA2R1 PLAAT3 PLAAT4 PLAU PLCB2 PLCB3 PLCH2 PLCL2 PLCXD1 PLEKHA1 PLEKHA4 PLEKHB2 PLEKHF2 PLEKHH3 PLEKHJ1 PLK1 PLS1 PLSCR1 PLSCR3 PLTP PLVAP PLXNA2 PLXNA3 PMAIP1 PMF1 PMP2 PMPCA PNISR PNKP PNMA1 PNPLA2 PNPO PNRC1 POFUT2 POGZ POLD3 POLDIP2 POLE2 POLE3 POLR2G POLR2I POLR3C POLR3E POLR3G POLR3K POMP POMT1 POP5 POT1 POU3F3 PPA1 PPA2 PPARA PPARD PPCDC PPCS PPFIA2 PPIC PPIH PPIL2 PPIP5K1 PPIP5K2 PPM1E PPM1G PPOX PPP1CA PPP1CC PPP1R13B PPP2CB PPP2R2A PPP2R3C PPP2R5A PPP2R5C PPP2R5D PPP6R1 PRAMEF10 PRCC PRDM2 PRDM5 PRDX1 PRDX4 PRELID3A PRF1 PRKAB1 PRKACB PRKAG1 PRKAG2 PRKAR1B PRKAR2A PRKCG PRKCQ PRKCSH PRKCZ PRKG1 PRKN PRKX PRLR PRMT1 PRORP PROS1 PROZ PRPF18 PRPF38B PRPF39 PRPS1 PRPSAP2 PRR15L PRRC1 PRRC2C PRRG2 PRRX2 PSD PSD4 PSG2 PSIP1 PSMA1 PSMA3 PSMA4 PSMB2 PSMB7 PSMD10 PSMD12 PSMD2 PSMD3 PSMD9 PSME1 PSME2 PSMF1 PSMG1 PSPH PSRC1 PTBP1 PTCD2 PTDSS1 PTGER3 PTGER4 PTK2B PTMA PTMS PTOV1 PTPN12 PTPN14 PTPN4 PTPN6 PTPRF PTPRH PTPRK PUS7 PXDC1 PXMP2 PXMP4 PXN PYGM QKI QPRT R3HCC1L RAB11A RAB11FIP2 RAB15 RAB1A RAB20 RAB23 RAB25 RAB27A RAB28 RAB31 RAB36 RAB3A RAB3B RAB3D RAB4A RAB5A RAB6B RAB7A RAB9A RABEP2 RABIF RACGAP1 RAD17 RAD52 RAF1 RAI14 RALA RAMP3 RANBP17 RANBP9 RAP1GAP RAP2A RAP2B RAPGEF3 RARRES1 RASA2 RASGRP1 RASL12 RBBP4 RBBP7 RBCK1 RBFA RBKS RBM10 RBM14 RBM15 RBM15B RBM25 RBM4 RBM41 RBM48 RBM5 RBM6 RBX1 RCAN2 RCN1 RDH11 RDH14 REEP1 REEP2 REEP4 REL RELA RELB RER1 RETREG3 RETSAT RFC2 RFC4 RFK RFX3 RFX5 RFX7 RGS6 RHBDF2 RHBDL1 RHCE RHOA RHOBTB3 RHOD RHOQ RHOT1 RIBC2 RIC3 RIGI RIMS2 RIOK3 RIPOR1 RIT1 RLIG1 RMC1 RNASEL RNF115 RNF125 RNF138 RNF216 RNF25 RNF7 RNFT2 RNMT RNPS1 ROBO3 ROCK2 ROR2 RPA1 RPA3 RPA4 RPAP2 RPAP3 RPH3AL RPL14 RPL17 RPL19 RPL26 RPL27 RPL31 RPL35A RPL36 RPL36AL RPL37A RPL39L RPL4 RPLP1 RPP38 RPRD1A RPS12 RPS13 RPS15A RPS2 RPS20 RPS21 RPS27A RPS29 RPS3 RPS3A RPS6KA1 RPS6KA6 RPS6KB2 RPS9 RRAD RRAGA RRAS RRAS2 RRBP1 RRM1 RRP8 RRP9 RRS1 RSAD1 RSBN1 RSRC2 RSU1 RTCB RTF2 RTN1 RTP4 RUNDC3B RUNX1T1 RUNX3 RUVBL1 RWDD2A RXYLT1 S100A5 S100PBP S1PR1 S1PR5 SACK1E SACM1L SACS SAE1 SAMD14 SAMD4B SAMSN1 SAR1B SARAF SATB1 SAV1 SAYSD1 SCAF8 SCAMP2 SCAMP3 SCAMP4 SCAMP5 SCARB1 SCCPDH SCG5 SCLY SCML1 SCP2 SCPEP1 SDF2L1 SDHD SEC13 SEC14L5 SEC61A1 SEC63 SELENBP1 SELL SEMA6B SEPHS2 SERINC3 SERP1 SERPINA7 SERPINB5 SERPINB6 SERPINE1 SERPINE2 SERTAD3 SET SETD5 SETMAR SEZ6L SF3B5 SFN SFPQ SFRP4 SGCB SGCD SGF29 SGK1 SH2D3A SH3BGRL SHARPIN SHC1 SHCBP1 SHMT1 SIAH2 SIGLEC8 SIGMAR1 SIM1 SIRT2 SIRT3 SKP1 SLC11A2 SLC12A4 SLC12A5 SLC12A7 SLC13A3 SLC15A3 SLC17A5 SLC17A9 SLC19A2 SLC1A4 SLC24A1 SLC25A1 SLC25A12 SLC25A13 SLC25A14 SLC25A15 SLC25A23 SLC25A32 SLC25A46 SLC25A5 SLC27A2 SLC28A3 SLC2A1 SLC2A10 SLC30A9 SLC31A2 SLC34A2 SLC35A2 SLC35D2 SLC35E2B SLC38A7 SLC39A6 SLC39A8 SLC3A2 SLC4A3 SLC50A1 SLC61A1 SLC6A9 SLC7A1 SLC7A11 SLC8A1 SLC9A2 SLC9A7 SLCO2A1 SLIT3 SMAD3 SMARCA4 SMARCE1 SMC2 SMC3 SMG1 SMG9 SMPD2 SMS SMTN SMU1 SMURF1 SNAI1 SNAP25 SNAPC1 SNAPC5 SNCA SNCB SNED1 SNRNP200 SNRNP40 SNRPA SNRPC SNRPD1 SNRPF SNRPN SNTA1 SNUPN SNX11 SNX13 SNX17 SNX27 SNX6 SOCS2 SORBS2 SORBS3 SORCS3 SOSTDC1 SOWAHC SOX18 SOX2 SOX3 SOX5 SPAG1 SPAG4 SPAG5 SPATA7 SPCS3 SPEG SPI1 SPIDR SPINT1 SPRING1 SPRYD7 SPSB1 SPTBN5 SPTLC2 SQLE SRCAP SREBF1 SREK1IP1 SRGAP3 SRM SRP14 SRP54 SRP72 SRPRA SRPRB SRPX SRPX2 SRSF1 SRSF10 SRSF3 SRSF7 SS18L2 SSBP1 SSBP2 SSPN SSR4 SSX7 ST3GAL1 ST6GAL1 ST6GALNAC2 ST7 ST8SIA3 STAMBP STAP2 STARD5 STAT1 STEEP1 STIMATE STK10 STK17A STK4 STOML1 STON1 STRADA STRN3 STX4 STXBP1 STXBP5L STYXL1 SUCO SULF1 SULT1A2 SUMO3 SUN1 SUPT16H SUPT3H SUPT5H SUSD4 SUV39H1 SV2A SWAP70 SYK SYNCRIP SYNE3 SYNGR2 SYNGR3 SYNPO SYP SYPL1 SZT2 TACC3 TADA3 TAF10 TAF1C TAF6 TAF7 TAOK2 TAPBPL TARDBP TARS1 TAS2R16 TASOR2 TATDN2 TBC1D17 TBC1D4 TBC1D5 TBC1D9B TBKBP1 TBP TBPL1 TBR1 TBX19 TBX21 TBX5 TCEA1 TCEAL9 TCF3 TCP11L1 TCTN1 TDRKH TECR TEF TEK TEP1 TERT TESK2 TF TFAP4 TFB2M TFCP2 TFG TFIP11 TGFA TGFB3 TGFBR2 TGIF2 TGM2 THAP7 THBS1 THEM6 THEMIS2 THNSL2 THOC2 THOC6 THRA THY1 TIMM13 TIMM44 TIMM8A TIPIN TIPRL TK1 TLCD3A TLK2 TLN2 TM9SF2 TMBIM1 TMC6 TMCO6 TMED1 TMED10 TMED3 TMEM11 TMEM115 TMEM14B TMEM177 TMEM185B TMEM230 TMEM231 TMEM33 TMEM40 TMEM51 TMEM59 TMF1 TMLHE TMPRSS4 TMT1A TMUB2 TMX1 TMX2 TNFAIP1 TNFRSF11A TNFRSF17 TNFSF8 TNIP1 TNK2 TNNT1 TOMM20 TOMM22 TOMM34 TOP2A TOP2B TOR1AIP1 TOR1B TOR4A TOX TP53 TP53BP1 TP73 TPD52L1 TPGS2 TPM4 TPP1 TPP2 TPSAB1 TPX2 TRA2B TRAF1 TRAIP TRAK2 TRAM1 TRANK1 TRAP1 TRAPPC10 TRAPPC11 TRAPPC13 TRAPPC6A TRAPPC8 TREM1 TRIAP1 TRIM13 TRIM2 TRIM3 TRIM32 TRIM45 TRIM62 TRIM66 TRIP10 TRIP11 TRIP12 TRIP13 TRMT13 TRMT1L TRMT2B TRO TRPC1 TRPC6 TRPM1 TRPV4 TSC1 TSC22D2 TSC22D3 TSEN2 TSLIG3A TSNAX TSPAN13 TSPAN14 TSPAN7 TSPAN8 TSPAN9 TSPO TSR1 TTBK2 TTC13 TTC9 TTI1 TTK TTLL1 TTYH1 TUBA4B TUBA8 TUBB TUBB4A TUBGCP2 TUG1 TUSC2 TXNDC15 TXNIP U2AF2 UAP1 UBA7 UBB UBE2B UBE2C UBE2D2 UBE2G1 UBE2J1 UBE2K UBE2L6 UBE2M UBE2Q1 UBE2W UBE2Z UBE4B UBFD1 UBL4A UBR2 UBR4 UBR7 UBXN7 UFD1 UGP2 UNC13B UNC45A UNC50 UNKL URGCP URI1 UROD USP18 USP19 USP21 USP25 USP27X USP47 USP7 USP8 USP9X UTP11 UVRAG UXT VAMP4 VAPB VAV2 VAV3 VBP1 VCP VGLL4 VHL VNN2 VPS13B VPS13D VPS51 VPS8 VRK1 WARS1 WASF3 WDCP WDHD1 WDR1 WDR12 WDR19 WDR3 WDR41 WDR44 WDR46 WDR55 WDR7 WDTC1 WHR1 WIF1 WIZ WNT5B WNT6 WNT7A WTAP WWC3 WWP1 XAB2 XPO1 XPO4 XPO7 XPOT XRCC4 XRCC5 XYLT1 YIF1A YIPF3 YME1L1 YOD1 YPEL5 YRDC YTHDC2 YTHDF1 YWHAB YWHAH ZBED2 ZBED4 ZBED8 ZBTB11 ZBTB17 ZBTB22 ZBTB38 ZBTB40 ZC3H11A ZC3H15 ZC3H3 ZC3H4 ZCCHC14 ZDHHC17 ZER1 ZFAND3 ZFR2 ZFYVE9 ZKSCAN4 ZMAT3 ZMIZ1 ZMIZ2 ZMYM5 ZMYND11 ZNF117 ZNF12 ZNF136 ZNF14 ZNF146 ZNF154 ZNF16 ZNF174 ZNF175 ZNF180 ZNF195 ZNF222 ZNF224 ZNF225 ZNF226 ZNF232 ZNF235 ZNF263 ZNF264 ZNF268 ZNF276 ZNF318 ZNF334 ZNF337 ZNF34 ZNF343 ZNF35 ZNF354A ZNF391 ZNF426 ZNF432 ZNF442 ZNF446 ZNF451 ZNF484 ZNF506 ZNF557 ZNF589 ZNF606 ZNF609 ZNF623 ZNF669 ZNF671 ZNF688 ZNF74 ZNF768 ZNF770 ZNF839 ZNF862 ZNRD2 ZPR1 ZSWIM8 ZXDC
